Paper: PMC12268566
Source: Rummagene, which extracts columns of genes from supplementary tables. Genes are given as human symbols even where the study used another organism, and not in the table's order.

Column: main.nxml-Table_1-COX-1
Genes (6): C2 C4A C5 C6 C7 C9

Column: main.nxml-Table_1-Unnamed_2
Genes (7): C12orf57 C2 C4A C6 C7 C9 SUPT20H

Column: mmc1.docx-0-Compound_Name
Genes (9): C12orf57 C2 C3 C4A C5 C6 C7 C9 SUPT20H
